Paper: PMC5175187
Source: Rummagene, which extracts columns of genes from supplementary tables. Genes are given as human symbols even where the study used another organism, and not in the table's order.

Column: srep39614-s6.xls-Tabelle1-Unnamed_16
Caption: Supplementary Table 6
Genes (68): KCNIP3, SDK2, FGF13, CELSR2, PERP, CAMK1D, FAXDC2, MTM1, ACTR3B, DDRGK1, SLC5A4, RANBP17, CYP2C19, SLC2A13, ABLIM3, PACSIN2, THYN1, GLRX3, MAPRE2, SLC66A3, NTAQ1, LTBP1, EPM2A, SLBP, EMB, MASP2, STS, PLA2G10, ABCA9, ALOX12, SORL1, METTL21A, SDSL, GPSM2, SLC16A1, TLR5, SLC16A6, FBXO6, ARSG, ASAH2B, GPT2, ALDH18A1, RWDD4, PTGFRN, MFAP3L, RNF216, KCNE3, LIPC, ABHD14B, KCTD2, VGLL4, UNC93A, PDGFRL, CNIH3, TMSB10, DCPH1, MAP4K4, NUDT5, PLLP, NSUN3, CYP2J2, STPG2, ENTPD4, FHIT, DHX37, POLD3, SERPINA6, SORT1

Column: srep39614-s5.xls-Tabelle1-Unnamed_15
Caption: Supplementary Table 5
Genes (192): MRPL22, FGGY, ALDH5A1, PNPO, TENT5C, EXOC1, SPAG1, TMSB10, CBR4, FGF13, ABHD6, HMGCL, PKP2, MBL2, INPP4A, ST3GAL1, CYP4F11, MRPL18, HGFAC, STXBP6, IGLON5, DNAJC1, NT5DC1, POLR2G, MTA1, SOHLH2, LRP11, DISP3, LYPD6, ALDH18A1, TRIM34, SDSL, LMBRD2, ESD, RAB40B, EFCAB14, NPSR1, RPL35, C17orf75, MAP4K4, LBP, ARIH2, NABP1, FAM20A, CYP2B6, PRC1, DMTN, VHL, SLIRP, POLR3H, DDRGK1, POC1B, DPYS, TMTC2, EMB, PM20D2, LYPD4, CEMIP2, ATG7, NCKAP1L, DAPK2, MCOLN2, EPHX2, SAYSD1, ACTR3B, SIRPA, SLC35B4, AMPD3, GSTT1, RHOBTB3, DET1, MASP2, RBKS, SOD1, ABHD14B, MTM1, ACSM2B, CDK5RAP2, GLB1L, DDAH1, MICAL3, NDUFC2, FRRS1, ATG16L1, DCAF16, LIPA, CSF2RB, SLC16A1, C1orf74, HSD17B12, VAPB, ACTR1B, ACO1, EIF4E3, SRI, L1CAM, PSD3, LTBP1, ALOX12, PM20D1, GSTA4, FAM135B, ASAH2, ALG2, GET4, ITGB3, RANBP17, SLC30A5, PIGY, SDR9C7, SLC25A20, MTURN, RIMKLA, CCND2, CALU, GATM, GOLM1, PARP4, METTL24, MMAB, MAF, SGSH, KLHL12, STEAP3, FUT1, CAMK1D, AKR1C8, TNFRSF11B, GPC4, PDIA6, EMC3, RAB15, UNC93A, EPRS1, UBD, OSBPL10, KCTD2, SNX9, ZFYVE21, CYP4V2, XRCC2, TIMM10B, PAFAH2, SLC66A3, MYLIP, TMEM62, CYBRD1, SLC19A2, A2M, SP110, UFC1, MIA, CTDSPL, FAXDC2, LIPC, GPSM2, PHYHD1, AGXT2, ARHGAP24, SLC16A6, LMAN2L, AGFG2, HYI, CLPB, PLPBP, TLR5, TRAM2, KARS1, NDUFC1, PLEKHA6, SORL1, NNT, FAH, FYB2, CTSZ, ECI2, BPIFC, GALP, TXN, BPNT1, PMM1, KCNE3, RAB13, SPEG, AAR2, FH, SLC2A13, PCDH7, CYP4F3, ECHDC1, FADS6, CYP2J2

Column: srep39614-s4.xls-Tabelle1-Unnamed_16
Caption: Supplementary Table 4
Genes (144): C1orf74, GUSB, SAYSD1, ENTPD4, BPIFC, AQP11, PARP4, AAR2, WFDC2, TLR5, AIFM2, RAB13, POC1B, KLHL12, SOD1, NPSR1, ARHGEF10, CYP2B6, SNX9, ENDOD1, LIPA, STXBP6, CYBRD1, PIGY, AMACR, NAV3, IGFBP3, LYPLAL1, ASTE1, KMO, TMEM44, ACTR3B, TXN, CNIH3, FAM135B, LBP, STAT2, SPAG1, RMND5A, RABIF, ALDH5A1, ARPC4-TTLL3, TRANK1, ACO1, PMM1, ZMYND12, UBD, WASF3, ABHD14B, CTDSPL, SYCE2, FGGY, TMEM181, RBKS, DPYS, FXN, PDIA6, SORL1, SAA1, EIF4E3, CYP4F3, OR51E1, MTA1, CYP4V2, SLC19A2, IGSF10, PERP, KLHDC3, PGC, CBR4, ATG16L1, TIMM10B, CXCL16, KCTD2, TMSB10, OXNAD1, PM20D1, CDK5RAP2, FUT1, ITGB4, ASAH2, EPRS1, UGT8, SLC16A1, NT5DC1, TIMELESS, SLC35B4, AMOTL1, FRRS1, DAPK2, HGFAC, FAH, GGCX, MRPL18, FAXDC2, CLN8, DCTN3, MAF, DAPK1, GET4, MASP2, DDAH1, MTR, DMKN, GLOD4, GLB1L, SPEG, KARS1, TNFRSF11B, SLIRP, TRIM34, CLPB, COG5, CCDC30, RPL27A, EFCAB14, LIPC, METTL24, CHPT1, MBL2, CSF2RB, AMPD3, THYN1, ABHD6, ALG2, RAB40B, SHPK, TRAF3IP2, COPS3, DMTN, ARSG, TECTA, PRLR, ATP6V1H, BPNT1, DCAF16, NSUN3, CEMIP2, SP110, FKBP14, IDO2, ENAH, OGDHL, RAB15

Column: srep39614-s3.xls-Tabelle1-Unnamed_15
Caption: Supplementary Table 3
Genes (614): DPYSL2, PIGL, HYI, DAPK2, DOCK9, DCPH1, UGT8, CAPN5, THBD, ARL2BP, PLLP, HSD17B12, FGF14, ST3GAL1, RIMKLA, GAN, IGSF5, MOXD1, TACC1, NABP1, AMOTL1, GSTA2, IGSF10, DISP3, AQP11, CXCL11, MID1, FAM135B, RPSA, MMRN1, RAB15, GUSB, ADGRD1, SLC16A1, MSH2, SP110, TBC1D32, SDR9C7, ACO1, RAB40B, OXTR, GSTA4, GOSR1, TATDN3, SLC2A13, FECH, SDE2, STAT2, SLC36A4, LMBRD2, PCDH7, WASF3, WDR91, GDF11, SCMH1, TM4SF5, FAM20A, COPS3, KCNT2, ANKRD60, NCMAP, CELSR1, TENT5C, MCCC2, TLCD4, MTNAP1, MRPL18, TXN, NDUFC2, YWHAB, EFTUD2, DAO, CYP2J2, DAPK1, HGFAC, OXNAD1, APEX1, NT5DC3, VMA21, RPL35, GOLM1, TXNDC15, ATG7, TMEM237, MYLK, CLN8, MRPS16, TGFBR3, RBKS, CYP2B6, HS2ST1, SNX9, PHYHD1, TBCD, DAAM2, ZSCAN29, TYW1, TRANK1, EMB, BCHE, NT5DC1, MYL9, TNFAIP8, CLEC18A, SRI, TMEM139, METTL21A, ASTE1, MED10, EMG1, CHLSN, KITLG, ACTR3B, SLC25A38, ITIH3, COA5, BTBD9, PGRMC1, RAB3IP, NTMT2, DTNB, UPB1, ABCG8, PRPF38A, PFKP, ALG8, BPNT1, PTPN18, IGLON5, FANCD2, C1orf21, EYA3, STS, KRT18, SLC25A20, RBBP9, KLHL12, FADS6, A2M, COG5, POLR3H, AP3M2, FANCG, QPCT, ASB4, CYP4F11, FH, AAR2, SMPDL3B, CTSH, GPR27, LBP, MTA1, ZNF41, CYP4V2, PLA2G10, FAT1, ANKFN1, DPY19L3, VARS2, ADAM28, FAXDC2, PEMT, SLC25A4, RECK, CLPB, SLC26A11, MCOLN2, SLBP, FGGY, FHIT, HSD17B2, TMEM62, NCKAP1L, METTL27, ABHD6, MYLIP, AIG1, SERPINA6, RELL1, MPZL2, DCAF7, MAF, ANKS1A, IKBKG, H4C3, POP4, SCNN1A, OAS2, MTMR10, ZMYND12, LTBP1, NUP210, PDGFRL, MASP2, DDC, MFAP3L, PSD3, KARS1, PAFAH2, DHX37, ENTPD4, CHPT1, GALP, USF1, SLC35D1, SDSL, CES1, ECI2, HYCC1, TENM4, SNF8, ECHDC3, NKIRAS1, GATM, PEX19, EPRS1, C4BPA, TIMM10B, KIF1B, STPG2, MXRA7, EGFLAM, TMTC4, ECHS1, CNNM3, CIMIP4, DMTN, SCPEP1, P2RX5, COG7, ABI3BP, NUDT19, CTSC, MICAL3, SYCE2, CEMIP2, ABHD14A, SGSH, SPAG1, PRPSAP2, TTC21A, C17orf75, SORBS2, MIOS, PLEKHA6, EXOC1, ANXA6, CT55, MAP4K4, TMEM41B, GRK3, CD59, MTR, PDIA6, RAB13, SLC66A3, DHX35, PRC1, RANBP17, MTURN, ANXA5, OR51E1, BPNT2, MAPRE2, FUT1, RABIF, ABHD14B, BST1, PRKAR2B, CHST7, RNF220, PSMB8, MLIP, YIPF1, GGCX, CTDSPL, ZNF674, SLC35G1, KCTD2, ALDH5A1, PXDN, FNDC1, NDUFS6, APOA2, ALOX12, RPL27A, NSDHL, KLHDC3, TRIM34, GSTT1, NDUFC1, DCP1A, PAAF1, GLB1L, AIFM2, MUC13, LTBP2, ITGB3, AOPEP, NAV3, ALG2, LYPLAL1, ACSM2B, CYBRD1, PNKD, ZNF473, DCST1, SHPK, PTPRU, SPEG, KCNIP3, CYP1B1, TNFRSF11B, NR1D2, CALU, DCT, PIGR, CELA2A, NAT8, SLC35B4, NBPF3, XDH, PTDSS1, PRODH2, OSBPL10, THY1, EFCAB14, DPYS, HDHD2, MOCS1, PGC, TSPYL2, MMAB, LYPD4, PIPOX, CMTM6, RTN3, CELSR2, EPHX2, DET1, NUDT5, SLC5A10, SGK2, ECHDC1, SLC30A5, C4orf17, CNIH3, CDC45, POLD3, POLB, PRLR, BAG6, DMKN, ARL10, ITGB4, MBL2, SAYSD1, EIF2B4, STEAP3, THAP1, UFC1, P2RY13, ARPC4-TTLL3, ARSG, DDRGK1, AGFG2, TMEM181, TTC8, FGF13, FKBP14, PFN2, VHL, ARHGEF10, DENND11, OAS1, TECTA, ALAD, CYP2C19, CCDC30, CXCL16, AMBP, IRAK4, PTGIS, NTAQ1, NNT, SLC16A6, L1CAM, IRF6, STAB2, FRRS1, NEGR1, OGDHL, POLR2G, ST3GAL3, CYP4F3, INO80C, MTM1, RCAN3, FANCD2OS, IFT88, LRRIQ3, SELENOF, SFTPA1, TMEM14A, POC1B, ANAPC15, PLPBP, ARIH2, ABCA9, TMEM47, UNC93A, PPM1F, PYROXD2, DNAJC1, SDK2, MIA, SMPDL3A, CCND2, SATB1, BPIFC, IDO2, OGFRL1, DCTN3, TNS1, ACTR1B, VAPB, WBP11, CWC15, NPSR1, KMO, PTGFRN, ATP6V1G2, LIPA, BACE2, GLRX3, GNAS, BAAT, FAH, PPM1L, MGST2, PMM1, BTC, MYO1D, ENPP3, TMSB10, ITGBL1, TMEM44, DNAJC22, EML5, VNN1, HFM1, ESD, ENDOD1, AMACR, ARHGEF10L, ENAH, TIMELESS, ANO6, CDK5RAP2, FAM171A1, MSRB2, SLC5A4, ITGA6, CTSZ, CENPA, MFHAS1, DNAJB12, TMEM97, MAP3K20, C9, LSG1, RPS25, TRAF3IP2, LYPD6, FBXL14, QSOX1, PM20D1, DDAH1, CIAO1, FOXK2, PANX1, RNF216, SOD1, GPSM2, FTCD, LRP11, ATG16L1, TRAPPC9, CBR4, PM20D2, NSMCE4A, GPC4, SOHLH2, FXN, OVGP1, PRCP, C1orf74, PKP2, MIPEP, PPP1R12A, TLR5, PLAC9, CLTRN, NT5DC2, FYB2, AKAP7, LMAN2L, NELL2, RPL19, ASAH2, DOCK1, SIRPA, C22orf39, GTF2B, C8B, GLT1D1, RALGAPA2, ATP5F1E, CDC50A, KCNE3, UROS, LRRC47, ACAD8, HLF, MRPL20, TRRAP, PNPO, GPC3, SLC37A3, MOCOS, SLC25A17, ZFYVE21, TXNDC5, RAB19, INPP4A, AGXT2, NMT2, KLKB1, CDIPT, BMP1, PERP, POLDIP3, PROM1, STXBP6, GPD1L, ME3, GLOD4, EMC3, PARP4, ACSM5, GSTM3, SCN2A, GSR, LIPC, IGFBP3, SORL1, EIF4E3, UBD, SDF2, ATP6V1H, RMND5A, FBXO6, DCAF16, RWDD4, METTL24, THYN1, MYOCD, VIL1, XRCC2, CES3, SAA1, SGCD, MPZL3, WFDC2, CCDC169, HMGCL, SLC19A2, ARHGAP24, MRPL22, CA13, RHBG, SFRP1, PEX11A, CSF2RB, HRH1, GET4, EPM2A, CAVIN3, CAMK1D, ALDH18A1, TRAM2, RHOBTB3, ABL2, MED28, NGFR, PIGY, EXOSC7, TMTC2, MCEE, OSBPL3, UQCRC2, HOMER2, PARVA, ITPA, SLIRP, AMPD3, MAPDA, PACSIN2, DTNBP1, FBXO16, NSUN3, AKR1C8, CRHR2
